Paper: PMC5308647
Source: Rummagene, which extracts columns of genes from supplementary tables. Genes are given as human symbols even where the study used another organism, and not in the table's order.

Column: oncotarget-07-61229.nxml--Gene_symbol
Caption: is depicted in Figure 2. High resolution mass spectrometry-based analysis lead to identification of **1**  Representative list of hyperphosphorylated phosphosites upon cigarette smoke exposureMAPK14GAB2EGFRFOXA1CDKN1BPAK6STAT3RPS6KA4TAOK3CDK1
Genes (10): CDK1 CDKN1B GAB2 STAT3 RPS6KA4 FOXA1 MAPK14 PAK6 TAOK3 EGFR

Column: oncotarget-07-61229-s002.xls-phosphopeptides-Gene_Symbol
Caption: is shown in Table 1. The complete list of identified phosphopeptides is provided in **Supplementary Table S1**
Genes (1069): RBBP6 TNIP1 STK17A ATRIP RPS3 SLU7 PUF60 MAPK14 NUP107 KIF11 KHSRP BUD13 MEPCE EIF3C MDM2 NELFA THUMPD1 NRXN3 PEA15 ARFGEF1 PPM1B SSH3 RRM2 PSD4 PDLIM2 ARHGEF18 TSC22D4 IRF2BP2 SPTBN1 HDGFL2 CACNA1C RBM34 MBP PGM1 CLIP1 PRPF38A SH3RF1 ANKZF1 CTNNA1 BRD4 ACLY ARAF AKAP17A PPP1R18 ERBIN SIAE FOXK1 KRT5 FAM91A1 BAZ2A WNK1 H1-5 PRKCI SIPA1L1 R3HDM1 OXSR1 RAC1 PDCD4 ATG9A MTFR1L INCENP TBC1D25 CHEK2 UNG UBAP2L RANBP3 PYGM ZC3H18 PLEC HNRNPA1 TNS4 PCBP2 ARHGEF7 NAE1 EPS8 DDX20 RSRC2 FOXO3 ARVCF DOCK1 TCP1 RAVER1 SF3A1 ARHGEF17 PCDH7 TFE3 PGK1 NGEF MAP3K2 SIK3 SNTB2 SH3GL1 SLC20A2 ABCC4 MET KDM2A SLIRP TJAP1 ANKRD17 ATG16L1 RANGAP1 CTNNB1 SLC6A14 EIF4G2 HARS2 AFF4 AAAS PURB EXPH5 SMARCC1 KRT13 TBC1D4 NOP58 EHBP1L1 SGPP1 RPLP2 GPATCH8 HSD17B10 USP39 PI4KA MPRIP EEF1D WDR90 ADD3 LRWD1 RAB31 CDH1 TGOLN2 CDKN1B NFATC2IP PIP4P1 MAP3K7 CTPS2 ENSA PHC3 TRA2A SLTM MISP CHAF1A AAK1 CADPS CHAMP1 NCOA3 RBM15 CTTNBP2NL YWHAH RTL9 CHLSN LMNB1 SNRNP200 RBM25 AFDN TCP11L1 FAT1 GIT1 NCAPD2 AP3D1 AJUBA EIF5A DPP9 CDC23 YBX1 LRRFIP1 NKTR TAB2 STAT3 BICD2 HEATR5B KIF4A PKN2 SEC31A UBE2J1 NUMA1 PALM2AKAP2 SYT13 STAU2 L3MBTL3 PPP1R13L LIMA1 LPP BASP1 ZC3HC1 JUP EIF4EBP1 DBN1 CANX EPS8L2 ACIN1 CCDC9B TKT CRTC2 FCHO2 SIPA1 ITFG2 AGAP1 G3BP1 TOPORS MAP3K1 PHIP ITPRID2 STUB1 MLF2 MAPK8IP3 CCNYL1 EIF4G1 DAXX PTTG2 WDR59 ILF3 RTKN PGK2 KTN1 NIBAN2 FLII POLR1G TRIM28 LMNB2 FBRSL1 RBM39 ANKHD1 FAM193A GBP7 TPD52 TACC2 GPN1 NUFIP2 PIEZO1 MYL12A SMG9 KIDINS220 LEO1 RBL1 CORO6 GPRC5A ANKRD11 PKP3 REPS1 COL17A1 KPNA2 NRBP1 SLC3A2 HTATSF1 ULK1 PAXX GBF1 MASTL BPTF KLC4 ITGA6 MACROH2A1 B4GALT1 LRCH3 HOOK3 GTPBP1 PSIP1 UBAC1 EHBP1 TPI1 EML3 RCC1 STXBP5 ESF1 TNS3 RIC8A ATF7IP SMN2 ZNF185 EEF1G PHF3 LSM14A TAF9 CNKSR1 MIA2 EIF5B BCL2L12 PGM2 MICALL1 AKAP11 EGLN1 SACK1G CCNH DDX39B PTGES3 EIF2S2 DYNC1LI1 C12orf43 AKAP12 NUP160 STRIP1 PML MARCKSL1 DDX21 FNBP4 LMNA ANK3 KIF13B IL1A OGFR HNRNPU PRP4K BAG3 TRPM7 GOLGA3 FMNL2 EPN3 DIS3L2 RPLP0 NASP JMJD1C LCOR SCRIB PHLDA3 C1orf116 EFHD2 SPINDOC PSMA3 NSUN2 PCGF6 SRSF8 CDC16 FOSL2 GIGYF2 RABGAP1L AMPD2 LIMD1 VAMP8 CBFB MRGBP ZRANB2 SIN3A TBX15 PAMR1 CDC42BPG PRMT3 STT3B ZNF687 CDK7 RICTOR MAP1S SYTL1 MTA1 RPRD1B MREG F11R ERF PRKAA1 CARHSP1 FBXL20 PAK6 LIG1 QTGAL SLC38A1 PTK2 RBMX HBS1L MAF1 STOML2 ARHGAP29 RRAD CDK17 FOXA1 NHERF1 ITGA5 RBM23 ARPC5L KLC2 PHACTR4 INTS1 DSN1 STIM1 IWS1 MARCKS SF3B1 DAP HUWE1 SCN9A WRAP53 ACSS2 NCOR1 PKP2 C6orf132 TMX1 STAT1 TMEM87A HACD3 BCLAF1 PRKAR2A CCAR1 ANLN U2AF2 SHROOM1 PPFIA1 XRCC6 NPM1 ZC3H14 KRT18 DTX2 MTCL1 PNN RAI14 PATL1 RUNX1 SUPT5H HSPH1 DDX17 PRRG4 SNIP1 TMEM40 TXLNA HOMEZ AMOTL2 ERBB2 ZNF740 PPP1R9B RBBP8NL PRKAB1 RGS10 RBM26 KIF1C AKAP13 FLVCR1 PPME1 HDAC2 IRS1 IDI1 GTF3C3 YAP1 NUCKS1 BRS3 EVPL RBM14 BAIAP2L1 ADAM9 IRX1 KIAA1143 MCL1 CDC42EP1 DPYSL2 GATAD2A TOP2B NFIC SSR1 PDLIM5 CLNS1A ASB10 UBR5 DDA1 PKP4 PLCD3 PRRC2B FNTA DUT CEP170B COL4A5 IRF2BP1 DENND1A VPS13B NONO SRCAP STMN1 TRIM29 ANXA2 CTTN VAMP4 DHCR7 CHTF18 SKIC2 UBA1 KSR1 PRPSAP1 TCOF1 WDR44 ADNP AHSG DKC1 IRF2BPL SRC PDLIM1 HSF1 HNRNPC PLA2G4A PPP1R14C CHD3 CLSPN LRRFIP2 FTH1 RALY PDHA1 SVIL OSBPL3 DCP1A STK10 CDK16 MAP4 MAP1B DDX54 FOXL2 HCFC1 HSPB8 ELAVL1 PHRF1 CDC20 SCAF1 MYBBP1A DLGAP4 SH3KBP1 CAMSAP2 PHF14 OCIAD1 LUC7L2 RC3H2 AHNAK LARP4B SAMHD1 SCN3A UFD1 PRKD2 CDC42BPB TRIP10 SART1 CAVIN1 ADAM17 NEDD4L PRPF40B PRPSAP2 EPS15 GTF2F1 DBNL RPS2 ZC3H15 KANK1 NCAPH SRSF2 SND1 LIG3 ATRX PPP1R14A TBC1D1 ETV3 PCBP1 NOP56 ZDHHC5 CLK3 PAGR1 FKBP15 TACC3 ETV6 PSMA5 TRIM16 SHB RHBDF2 POLR2A TAOK3 CLIP2 MIDEAS TNRC18 JPT1 HNRNPK KLHDC4 CBL CDK1 FLNA SDE2 UBAP1 PACSIN3 SLC16A1 SSRP1 SRSF1 PPAN SACK1H PTPN14 TNIK EIF4G3 ALK PLEKHO2 PPP4R2 AGAP3 SMC4 TANK ZCCHC8 EPPK1 ARHGAP39 VPS4B SCAMP3 AKT1S1 EPB41L1 ZNF592 DOCK7 MTSS2 MFF NCBP1 BRD2 TMEM201 SH2D4A CSRP1 PAK4 TPD52L2 PYGO2 DAB2IP CFL1 TLE3 SH3PXD2A LUC7L PPP1R35 MCM2 NCOA5 LEMD2 TP53BP1 TMC8 NIPBL CDCA5 FARP1 ITGB4 GOLGA4 SP100 NCOR2 ITPR3 C9orf78 DIDO1 ERCC5 UBXN1 WDR26 STX6 CGN PGM2L1 SLC9A1 GIGYF1 RALGPS2 SPRY4 SPAG9 SRF POLM MKI67 DSTYK SQSTM1 DOCK5 RBM33 ADD1 RBMXL1 USP10 PRAG1 ZC3H13 MUC19 ZFYVE16 NHERF2 HSPBP1 RBM17 CIC JUN TOR1AIP1 DBR1 HNRNPUL2 YTHDC1 UBR4 PTDSS2 ELF4 UBE4B PHF8 CSTF3 ACTG1 SLC20A1 DSP NOB1 KRT80 SLK XRCC1 TRAFD1 C1orf226 VAPB ARHGEF2 CYLD RB1 KLC3 RRAGC ABI1 TMPO DENND4C UTRN DYRK1A MAPRE3 BCAR3 WWC1 RBM12B TOM1L1 NUP35 CSNK1E PXN USP42 BCL9L SET YRDC SMTN NME1-NME2 CD276 NSUN5 PSMD2 TOR4A TRIP11 CCDC25 STRN SYAP1 TPR SPEN NAP1L4 MORC2 CDK13 KRT8 BAD EBAG9 PRKRA PRRC2A PCDH1 DYNC1I2 ISCU SNCA DRG1 MAGI3 BAG6 HSPB1 STARD13 RAB12 LARP4 PTPN1 KLF3 RERE TP53BP2 SLC16A3 YY1AP1 CLASP1 ARFIP2 KMT2D TJP2 WDR33 SH3BP1 EIF5 GOLM1 AARS1 OSBP2 ZBTB7A BLTP1 PA2G4 ZNF768 CDK11B GTF2I HOMER3 NPAT CDYL NUCLEOLIN NUP214 SIRT6 DNAJC5 NAP1L1 FIP1L1 RBM10 ARMCX4 PAICS MLLT1 MTM1 TRIM47 PDPK1 PEX19 NOL9 SLC7A5 BRD8 R3HDM2 PABIR1 SPTBN2 RGL2 LARP1 PLEKHA6 POLA1 ATP2B4 CHD8 DSG2 CCNK IGF2R PBRM1 RAB3GAP1 TBC1D22B HMGCS1 ACSL3 PRRC2C FASN RALGAPA1 GORASP2 PPP1R11 POLD3 HNRNPD PPIL4 SLC1A3 SRSF11 RBMX2 VDAC1 MTMR6 BIN1 BNIP2 GAB2 RIOK1 CCDC86 SRRM2 NDRG1 RAD23B USP36 PRKACB GAPDH MAP2K2 TFPT SACK1B SP110 SAMD1 PPHLN1 LZTS2 LUZP1 RIPK2 RSL1D1 SASH1 MYO9B EPRS1 MAP3K11 RAD18 CLMB MAP2 TOMM34 EIF4ENIF1 IRX5 CXCL5 ARL6IP4 MICALL2 RNF169 DUSP16 PFKFB2 CAMSAP1 GDAP1 MYO5A MYH9 PGRMC1 SMG7 CRIP2 SLC5A2 MAGED2 ZNF609 CTNND1 WRNIP1 KANK2 NUP98 MAPK3 PPP1R10 NUP133 CCNY SUPT6H PCM1 KRT19 ATXN1 TERF2IP ARFGAP2 SH2D3A SPECC1 CHMP2B RPL12 PUM2 PAN3 CSPP1 ZNF318 TRIM56 S100A9 MEF2D SRRM1 REEP4 ADCY6 KIAA1217 FAM76B G3BP2 FOXK2 PSMF1 CDCA3 ARGLU1 NOLC1 CHD4 ARHGEF12 CLASRP DDX51 CLASP2 SNTB1 DDX3Y HSP90AA1 TOE1 SIK2 HPS5 STKLD1 EEF2 MARK2 NMT1 TAB1 RPS6KA1 SEC61B INF2 SHC1 POLR1D NUP153 RAB11FIP1 MAST4 KIAA0040 KHDRBS1 ZYX PIAS1 IL3RA SRSF9 PROSER2 KRT17 RPL14 LATS1 TERF2 PRKCA SRRT CCDC120 HNRNPH1 SGTA ANAPC1 PATJ NF1 CEP170 OTUD5 CAMSAP3 NCK1 STK11IP EPB41L5 FOLH1 THRAP3 TJP3 TNFAIP2 MTMR12 ICE1 HMGA1 MTCL2 EGFR PAK2 CUL4A CD2AP SNRNP70 PARP4 TFIP11 MAVS PHKB SORBS3 ZNF804B HDAC1 ZNF106 GFPT1 ZC3HAV1 PRKDC EP400 ZMYND8 CDC42EP4 PALLD RPAP1 NELFE GTF3C2 PTBP1 BSG CAV1 EIF3G ZNRF2 USP24 ATXN2L NKAP ACTB PIK3C2A HDGF RBM15B WTAP CBX3 CPSF6 SLC16A2 ACACA RABL6 DNAJA1 RPTOR NHSL3 SEC16A TBC1D10B SLC46A1 LAD1 ROCK2 KIF23 TP53RK ABL2 TAGLN2 DYNC1LI2 ATXN2 CXorf38 MSH6 RPL28 AHNAK2 CCDC6 TRMT2A PAK1 PROM2 EI24 YJU2 DOCK9 MSTO1 VCP STRN3 PABIR2 ZC3H7A GIT2 AGFG1 OXR1 RPS6KA4 STK3 CCNL1 MGA PTPN12 SF3B2 CNOT12 GAB1 RRAS2 NUP88 ABCF1 PI4KB TOMM70 DDB2 TPX2 IFI16 ABI2 POGZ PPP1R12A KIAA1191 SSB COPA MIEF1 PKM INAVA SEMA4B EPHA2 SCEL ABCC10 RANBP2 PLEKHA5 SOX15 IRS2 SIPA1L3 NELFB PGM3 PPFIBP1 BCL2L13 PHLDB1 MADD HSP90AB1 C11orf58 NHSL1 BCL3 NECAP2 PHF11 MAP7D1 TP53 TBC1D2 NUP155 NUMB SOWAHC LASP1 ALDOA ZMYM1 WDR77 PPL MAPK1 PHLDB2 LMO7 TJP1
